Gene lists read by software from the paper's tables and supplementary files (Rummagene). Names were converted to human gene symbols, whatever the organism studied; row order is not kept.

Genes (36): RIPK3, NOTCH2, XIAP, MADD, TNF, PYGO1, CASP7, RNF7, BCL2L2, H2AZ1, CELSR2, WNT16, FHL1, BDNF, CRIPTO, PRKAR2B, UBE2A, CD40LG, BAD, CNR2, AKR1B1, MUC1, TNFSF8, PRMT1, PPP2R3A, COA8, DAPK1, ROR2, APAF1, BAK1, PTEN, TGFB1, APOA1, GNAT1, ILF3, IGF2
Column: 12861_2018_176_MOESM1_ESM.xls-LS_means_-_FC_exp_1-Unnamed_1
Caption: test of whether sex affects response of the embryo to embryokines, the effect of IGF**1**  Least-squares means of the fold-chage value for each gene examined, by treatment (control vs IGF1), sex (female vs male), and the interaction (P-values from dCT analyses). Tab 1: Genes measured only in Experiment 1. Tab 2: Genes measured only in Experiment 2. Tab 3: Genes measured in both Experiments 1 & 2. (XLS 95 kb)

Genes (37): SAV1, CCR7, CCL24, STAT1, TJAP1, CCR2, CCR4, CRB2, STAT3, ACTA2, ID1, STAT4, ASGR1, CDH1, SOX30, ITK, CCR5, EPHA4, MST1, PATJ, PPBP, ALPL, MAPK13, NF2, ROBO1, ACKR4, CCR3, PLCB1, HSD3B1, IL4, CCL26, SLIT2, SFN, CCL11, CDH2, CYP11A1, TMEM232
Column: 12861_2018_176_MOESM1_ESM.xls-LS_means_FC-exp_2-Unnamed_1

Genes (49): DNMT3A, LATS1, SOX17, GJA1, TCF23, HDAC1, DAB2, TET2, MBNL3, LATS2, ASH1L, TFAP2C, PARD3, ESRRB, KRT8, GATA3, AJAP1, YAP1, HNF4A, EZH2, CDC42EP4, SMYD3, RAC1, TEAD4, CDX2, SNAI1, RUNX1, ID2, NANOG, POU5F1, AMOT, ELF5, EOMES, SOX2, FGF4, PDGFRA, FGFR2, KAT6B, FN1, TET1, GATA6, BMP4, KDM2B, KAT8, GRB2, DNMT1, HDAC8, GATA2, GNAT2
Column: 12861_2018_176_MOESM1_ESM.xls-LS_means_FC_genes_in_Exp_2-Unnamed_1

Paper: PMC6064047
